Gene lists read by software from the paper's tables and supplementary files (Rummagene). Names were converted to human gene symbols, whatever the organism studied; row order is not kept.

Genes (39): SPINT2, SLC39A1, LRRC8D, GPRC5A, STX6, TMEM87A, PPT1, WBP2, TSKU, FTH1, SPPL2A, PSAP, CTSD, GLG1, SLC26A11, ERGIC1, TMEM59, BRI3, GABARAPL2, CPD, GPNMB, RNF167, GOSR1, GRN, NPC1, ITM2B, TMEM106B, NDFIP1, HGS, TSPAN3, GINM1, ATP6V0A2, SCARB2, BPNT2, SQSTM1, LRP10, VAMP7, MYCBP, SPTLC1
Column: 12964_2023_1126_MOESM2_ESM.xlsx-HCQ_up-Unnamed_1
Caption: was the most significantly influenced by HCQ, BAFA1, CPD18, and starvation (see Additional file **2**)  Additional file 2: Table S1. Changes in the representation of PS-EVs proteins caused by autophagy modulators

Genes (8): DTX2, SNX33, TSPAN17, COL18A1, PLEKHN1, TRAF3, PLSCR3, SNX18
Column: 12964_2023_1126_MOESM2_ESM.xlsx-HCQ_down-Unnamed_1

Genes (315): EFCAB14, TMEM219, TMED9, MFAP3, RAB9A, NEK9, STX8, SLC35F2, ATP2A2, MOSPD2, HGFAC, SHC1, ADAM9, TRAF2, PI4K2A, IL4R, WBP1L, LMBRD1, PLPP3, CDC50A, TNK2, GORASP2, TM9SF1, B4GALT1, ITPRIPL2, RPS5, PLPP2, GOLM2, DNM1L, GJA1, NOTCH2, TIMP2, PTRH2, LRRC8D, RPN1, HSD17B11, LAMA3, C1GALT1C1, GABARAPL2, WWP2, STUB1, DDR1, TINAGL1, SPTLC1, SYT8, ATP6V0A2, ACKR3, ATP6V0D1, CHST14, ATP13A3, SLC38A2, LRRC59, SERINC1, TM9SF2, BCAM, APLP2, RAB18, SPINT1, GJB5, LAPTM4B, MPZL3, JAK1, LRSAM1, TMPO, SLC39A14, MFSD1, IL7R, APOB, MICB, TMX1, GALNT3, TM9SF3, GOLM1, PRXL2A, ITM2C, SLC6A15, TMEM168, IFNAR1, PRNP, DKK1, HLA-C, FAM234B, TGOLN2, F2RL1, HS2ST1, TMEM50A, USP8, PTPRS, SERPINE1, GOLIM4, GPNMB, ZDHHC21, IGF2R, STING1, TMEM54, GDF15, CD70, RDH11, PTPRF, ZDHHC20, VTI1A, SDC4, ERMP1, GOLGA5, CAV1, B3GALT6, LRRC8E, GRB2, SPPL2A, GALNT1, ADIPOR1, TMEM106B, RPS14, KIAA0319L, SIRPA, LRP1, SEMA4C, TMEM248, EREG, SNX17, FTL, TMED4, GOSR1, SLC26A11, LSS, DAAM1, SERPINH1, DGCR2, SLCO4A1, TPD52L2, VTI1B, BCAP31, PROCR, TFG, FZD1, TNFRSF21, GPRC5A, LRP6, NDFIP1, CLDN3, VAMP8, FAM3C, PSAP, NETO2, FZD6, LAMTOR1, SLC46A1, SQSTM1, LRP8, SPNS1, TNFRSF10B, SPINT2, TFRC, MUC1, PTPN23, SYT1, CMIP, PCSK9, PRKAR1A, PPT1, ANTXR1, STX12, TGFA, GPR107, LRRC8C, NPC1, ABHD12, VPS45, TAX1BP1, WDFY1, STARD3NL, TMEM87A, GLT8D1, TPBG, PCNX3, P2RX4, ACVR2A, CYB5B, LGALS8, STAM, SLC20A1, F2R, NECTIN1, HAS3, PI4K2B, LRRC8A, TMED10, DIPK2A, CPD, PPIB, MMP14, NCOA4, SGCE, LTBR, CALCOCO2, SPART, TMED7, SLC20A2, SNX3, WBP2, PGRMC1, PLD3, FTH1, APP, STEAP3, OSMR, SRSF9, VAPA, VAV3, SCARB2, LAMP2, SLC43A2, RABAC1, CANT1, SORT1, MGST2, HGS, GDE1, DHCR24, AREG, SGMS2, FGFBP1, GLG1, DAG1, ATRN, ILF3, MGRN1, TM9SF4, PLEKHB2, STX6, CXADR, RNF167, TGFBR2, ANKRD46, HLA-E, ACVR1B, LRP5, KCNK1, LRP10, SNX27, B3GNT5, AXL, FCGRT, DCBLD2, BMPR1A, ERLIN1, CAMK2D, SERINC3, KIDINS220, TMEM184B, ADAM10, TBC1D15, CTSD, GPC1, MFSD2A, RNF149, STX10, PRSS8, NRSN2, ERGIC1, BPNT2, ITM2B, RAB4B, SPRYD7, IFNGR1, TNIP1, OCLN, ECE1, HS6ST2, WLS, PLAUR, IL10RB, FLOT1, SLC35B2, EMD, MET, SCAMP3, CRIM1, LGALS3BP, GINM1, ATP2C1, ITCH, CCAR2, SLC61A1, GLIPR1, BAG3, MYCBP, SFT2D2, RETREG2, TNFRSF1A, ACP2, QSOX2, B4GALT4, GRN, NRP1, ERGIC3, TMEM59, BRI3, IL13RA1, ITFG1, RAB4A, ACSL3, TOM1L2, VAMP7, LAMP1, TBK1, PACC1, TSPAN3, ARFRP1, SLC1A3, SLC39A1, FRRS1, LDLR, SEMA4B, PTTG1IP
Column: 12964_2023_1126_MOESM2_ESM.xlsx-BAFA1_up-Unnamed_1

Genes (12): COL12A1, MYO1B, PPFIBP1, NIBAN1, ARHGAP18, TXNIP, COL18A1, KIF23, HSPG2, RACGAP1, SSBP1, ARHGEF1
Column: 12964_2023_1126_MOESM2_ESM.xlsx-BAFA1_down-Unnamed_1

Genes (116): CTSV, RPS14, GGH, CTSH, BKGD, ILF3, ARG1, ANXA7, GCHFR, OIT3, KLK5, BLMH, HAL, CSTA, PRDX4, RPS13, TGM3, CDSN, SERPINB8, RPS12, GC, HNRNPA0, SDR9C7, HABP2, TGM5, GCA, F13A1, DCD, PSMB4, MUC5B, ALOX12B, VAV3, MVP, GAA, HNRNPUL1, SNRPD2, SERPIND1, SERPINB7, CAPNS2, TPR, C9, HEXB, PTGS1, AFP, SERPINB12, EEF1B2, PLG, TOR1AIP1, ASAH1, FLG, PURB, ARSA, ECM1, PIP, DTD1, AGL, MYCBP, SERPINA12, PURA, SRSF9, KLK8, DERA, FLOT1, HEXA, CASP14, SERPINF2, ALOXE3, FBLN1, RPS8, GSDMA, ITIH2, HNRNPD, MDH2, AZGP1, PSPC1, TUBB1, SERPINH1, LRRC59, FN1, LRSAM1, NME3, SRI, FLOT2, ANXA4, RPLP2, CLEC3B, STS, VTN, TGM1, RPL5, SGSH, CCAR2, NAGA, KHSRP, PSMA3, FZD1, GDF15, SRSF3, NEU2, SERPINB2, PSME3, CAMK2D, HRNR, ZG16B, ALDH16A1, EIF6, SNRNP70, CAT, GLB1, PLBD1, LRRC8D, PRCP, BPIFA1, CDA, GUSB, UFD1
Column: 12964_2023_1126_MOESM2_ESM.xlsx-CPD18_up-Unnamed_1

Genes (179): PFKM, PDE8A, ARL13B, ARL15, TSPAN17, GNG10, SMC3, PSMC1, AIDA, SNX11, UNC5B, MOB3A, MFSD2A, ADD3, BASP1, TMC6, MAP4K4, RGS12, STC1, DDR1, APOE, RP2, PRRG4, CCNY, ELFN2, CASK, UBXN1, KIF2A, EDIL3, MARCKS, B2M, TXNDC17, DLL1, RIPOR1, ITPK1, KCTD9, ACVR2A, ACKR3, AURKB, ARHGAP39, FRMD6, TRMT112, C2CD5, PDAP1, NUCB2, EXOC6B, ADD2, MINK1, SLC9A1, PDCD10, SLC29A2, SPART, TWF1, STK24, SLC12A6, TNFAIP2, MCC, TUBB6, CLCA2, RASAL2, KLC2, NTPCR, ENG, IL4R, STK26, PLOD3, TRIP12, CPNE8, NHERF2, TANC1, IFNGR1, BMP1, LONP1, STOML2, OLFML2A, DDX18, DENND2D, SLC22A5, COPZ1, PCOLCE2, NHERF1, C12orf57, FBXO17, MYO10, YWHAE, PLCB4, PDGFC, FBXW11, CSNK2B, UMPS, PMVK, PARD3, MYO1B, ANK3, TMEM79, EXOC2, GIPC1, LUC7L2, RASA1, TGFBR2, MARVELD3, EXOC8, OCRL, TMED7, WDR45B, MIB1, JAK2, RIT1, TIPE1, PIR, C1orf198, IL17RA, ARVCF, MFAP3, OBSL1, STK38L, GJC1, HS2ST1, CDH3, PDIA4, CDC42SE1, LDLR, NHSL3, MEAK7, LMAN1, GJB3, RBM39, NETO2, ZFYVE19, B3GNT5, CCM2, CYRIB, DTX4, PTPN6, PLXNB2, TPT1, CELSR2, PLEKHA5, NUP98, SEMA4C, DTX2, TP53BP2, MPP2, SYK, ATP2B1, PLEKHF2, SNAP23, CCNB1, CTNNA1, MYO1D, EPB41L2, SOWAHC, PHACTR4, PALS2, PLEKHB2, COL18A1, TMED2, SMURF2, NME1, PHLDA3, GPR87, TXNIP, PPP2R5D, BCL2L12, RFTN1, SLCO3A1, TSPAN10, TTC7B, RNF149, NRG1, RCN1, PLK1, CAB39, PPP3R1, EFR3A, LAPTM4B, KIAA2013, STK39, TNIK
Column: 12964_2023_1126_MOESM2_ESM.xlsx-CPD18_down-Unnamed_1

Genes (9): ARPC5L, COPS4, MMP13, DCTD, DCTN2, EEF1B2, ARHGDIB, LGALS3BP, SLCO4A1
Column: 12964_2023_1126_MOESM2_ESM.xlsx-starv_up-Unnamed_1

Genes (105): APOB, HABP2, ETFB, GPM6A, SERPINC1, THBS4, PLVAP, MGAT5, MASP1, COL6A1, PLTP, COMP, HNRNPM, SERPIND1, FMOD, GCA, HTRA1, PLG, SERPINF2, ATL2, APOC2, COL9A1, ITIH2, AFP, HSPG2, MVP, F13A1, APOA4, LGALSL, BCLAF1, ATP6AP2, CAST, SLC25A5, RAB3GAP1, DHCR7, MAPRE2, COL12A1, ALDH1A1, IGFBP2, PHB2, C5, RGN, VTN, RBP4, HNRNPA0, PLEK, STC1, ETFA, DHRS11, LDLR, ITIH1, AHSG, GAL, APOH, GC, SRI, STOML2, SERPINH1, CORO1A, PDIA6, CCDC47, KNG1, THBS1, TUBB1, USO1, POSTN, A2M, TFPI2, OLFML2A, ITIH3, NUCB1, ANGPTL3, MASP2, PPID, CAPNS1, OIT3, NCEH1, SYAP1, FERMT3, COL18A1, DKK1, TGFBI, SERPINF1, TMEM43, CLEC11A, F10, GSTA5, F5, F2, PDGFC, ITGB3, F2RL3, LUM, ITIH4, GLG1, HGFAC, TUFM, C9, FIS1, GSN, THADA, ANXA4, TSKU, CHST14, TSPAN17
Column: 12964_2023_1126_MOESM2_ESM.xlsx-starv_down-Unnamed_1

Paper: PMC10210466
